Paper: PMC10256945
Source: Rummagene, which extracts columns of genes from supplementary tables. Genes are given as human symbols even where the study used another organism, and not in the table's order.

Column: JHRS-16-70.pdf-4-Unnamed_0
Genes (5): ESR1 AMHR2 LHCGR FSHR AMH
